Paper: PMC7135977
Source: Rummagene, which extracts columns of genes from supplementary tables. Genes are given as human symbols even where the study used another organism, and not in the table's order.

Column: zbc4541.nxml--Gene
Caption: Advantage2 polymerase (Takara) (Figs. S2–S28). cDNA libraries prepared from various tissues as indicated in **Table 1**  Biotin-tagged C-type lectins displayed on lectin arraycDNA libraries used for PCR amplification, methods for protein renaturation, and resins used for purification are indicated for each proteinMBL1MBL2CL43SFTPDCL46CGN1COLEC11SFTPACOLEC12MRC1CD207CD209CLEC17AFCER2CLEC4GMRC2CLEC4ECELC6ACLEC7AASGR1ASGR2CLEC10ACLEC4F
Genes (17): ASGR1 ASGR2 CD207 CD209 CLEC10A CLEC17A CLEC4E CLEC4F CLEC4G CLEC7A COLEC11 COLEC12 FCER2 MBL2 MRC1 MRC2 SFTPD
